Source: Rummagene, which extracts columns of genes from supplementary tables. Genes are given as human symbols even where the study used another organism, and not in the table's order.

Genes (10): CCT6B, CCT3, TBXT, CCT8, CCT4, CCT6A, CCT5, CCT2, CCT7, TCP1
Column: Data_Sheet_1.doc-0-Variables
Caption: of the univariate analysis were consistent in the ICGC cohort (all P < 0.05; **Supplementary Table 2**)  Univariate analysis of CCT subunit genes and clinical characteristics in the ICGC cohort  Click here for additional data file

Genes (9): CCT4, CCT7, CCT5, CCT6B, CCT2, TCP1, CCT8, CCT3, CCT6A
Column: Data_Sheet_1.doc-1-Variables

Paper: PMC8061729
